Gene lists read by software from the paper's tables and supplementary files (Rummagene). Names were converted to human gene symbols, whatever the organism studied; row order is not kept.

Genes (6): EEF1A1 GAPDH MYC MZT1 UMPS UPRT
Column: nihms-1546842.nxml--Target
Caption: GAPDHUPRTUMPSTurboGFPmCherryMYCEEF1AMZT1

Paper: PMC8518020
